Source: Rummagene, which extracts columns of genes from supplementary tables. Genes are given as human symbols even where the study used another organism, and not in the table's order.

Genes (136): OPA1 ZNF76 CAMSAP1 OMA1 CERKL DCUN1D1 DIXDC1 SLC25A22 ACTR3C SMAGP ABL2 EZH2 DVL3 TRIM33 QRICH2 RFX4 OTUB1 ICE1 DYNLT2B SIRPD AP3S1 ADTRP LAMP3 TRAF1 CTNS ARSB LTBP3 KCTD1 TOX2 RPL10A RNF103-CHMP3 KIF11 LMTK3 CTSF C1orf198 HIPK2 ST6GAL1 ERF TOP6BL STK3 TRIQK LMBR1 C1D PPP1CB FNDC3B CSNK1G1 ABCA5 DOCK3 FEM1B SFMBT2 MCAM GPR160 HNRNPUL1 RCE1 CHRNA4 KCTD6 INO80B RSPO2 SSBP3 FYB1 ACYP2 ELOVL5 MACF1 TPPP MCTP1 SCHIP1 ALOX15B XPC ECE2 HOOK2 CXCL8 SP3 NFIC PBRM1 NOL4 TNFSF15 APTX KCNH7 SERINC2 IL6 PAXIP1 ADI1 NOM1 PANO1 HM13 IQCJ-SCHIP1 PLET1 ARL15 CDKN1A NSFL1C BTBD3 GUCA1A AHCYL1 APBB1 SLC5A12 SART1 ENSA PIP5K1C PDE8A C1QL1 LRGUK JMJD1C YIPF4 ESYT2 FZD6 DGKZ RNF103 DRAP1 PSEN1 CBLB KHDRBS2 PTPRN2 IL1B KANK1 MECOM OXR1 ABCB8 TJP2 FDX1 MTREX CDC14B RAVER2 GNAI2 FMNL2 EPB41L5 CHMP2B FRMD6 DPYD NOS1AP TOP1 TESMIN TANK THPO INTS6 ABHD17A NDUFAF6
Column: can-21-1446_supplementary_tables-1_suppst1.xlsx-Supplementary_Table_S9-Unnamed_4
Caption: Click here for additional data file

Genes (477): WNT10A UHMK1 SLCO2A1 CALML5 SPRING1 TFB2M ANGPTL2 SMIM3 FHL1 C1GALT1C1 ERLIN2 EGR1 CCDC43 PIGC STAT4 PSG4 GALNT2 CCN2 SCN3A FAM8A1 OAS3 RPRD1B TIGD7 SYPL1 MALL S100A3 IGFBP4 NEK7 GDF11 CLDN3 SPINK5 PTGES GPR39 ACAP1 NR4A1 RAB39A ZKSCAN4 ZDHHC18 NCBP2AS2 CKAP4 KCTD6 IRS2 FMN2 MYD88 DPH3 TEX12 NFIB CTF1 ANKRD2 KLF12 SLC35G2 IL1B CEBPD FAM219A MX1 SLCO4A1 ZNF697 CLIC4 KRT17 STS MOCS3 ZNF641 B3GALT6 ZNF714 COA3 TACSTD2 MUL1 MRPS12 HPS6 LYPD6 AADAC IRF7 CSF2 ZSWIM3 GABBR2 SPRYD4 AP5B1 ZNF562 RUNDC1 CDK5R2 IL6 HSPA2 ATXN7L3B NPR3 ELL2 ZNF506 DKK1 ZNF322 CLDN23 SH2D2A EMB ST6GALNAC5 SPTSSA PARS2 BASP1 FOXD3 TICAM1 MRPL50 DDI2 MRPS21 TOPORS GEMIN4 ZNF114 TMEM120B TBX2 TSKU PKIA SCEL TRAF1 CDC42EP4 PPIL1 TBC1D10B EMC6 COA7 ZNF787 FAM171A1 BCLAF1P2 LHFPL2 S100A1 FZD5 GLIS2 ZBED4 CCND1 TIE1 SCX CHST7 NAP1L5 PIWIL4 MX2 TMEM97 FAHD1 CCDC86 TIGD2 COA4 PPP1R15B GLI1 CYTH4 MUC2 TMEM210 DOK7 CCDC71L KRTAP2-1 PDP1 NR4A3 DUSP14 COL3A1 CHRAC1 SHANK2 FAM43A TACC1 LHX6 SPDYE6 KRTAP2-3 DUSP8 TDRP GLP2R IER5L ZBTB20 C1orf116 ZNF225 FAM9B YWHAG DOLK TMED5 TCEAL8 PADI4 AKR1B10 SLC16A8 TXK ZNF628 DMBT1 RANBP9 BMP5 CFAP157 RTL8B VSTM2L H1-10 CFAP184 CYS1 INKA2 ZNF768 TIFA TNFSF9 XAF1 THAP12 LIPT2 GPX1 LGI2 IFNL1 SORBS2 ALG2 H2BC15 SERPINB1 ANKRD9 ZSWIM1 ATP6V0A4 FBLN1 CXCL8 IFI44L ZFP90 ZNF784 PHLDA1 SLC35E4 BNIP3L SLC1A7 TXNIP POMGNT2 ZNF41 MUC5B BRME1 MED9 CRB2 CDKN1A KLHDC7A ZNF763 DPEP1 KCTD15 S100P BANK1 ZMAT1 TUSC1 TADA2B CAMK1D JUND ZNF267 CDH5 THSD7B RBBP9 KRT79 SMIM13 AKAP19 IRF2BP1 RAMACL RASD1 ACOT1 TSPYL1 SIAH2 CSTF2T FITM2 RHOB STX11 ANKRD30B MYLK3 SOX15 TMEM169 GJC2 IFIT1B SNAI2 GRIN1 DUSP19 BST2 ABCA1 PAEP RAET1L SLC9A7 NFIL3 HOXB9 ZNF546 FLRT2 GLS2 DNAJC28 TMT1A ESM1 TSPAN14 CSF1R CLDN4 INAFM2 ARL10 RGS9BP SLC20A1 RIMOC1 PTPRQ TMEM115 LRRC8C TMEM185B RAB18 MYADM APPL2 RABIF ERCC6L ARHGAP30 JDP2 ZNF239 TCEANC2 ANO2 TMEM8B ACTL10 PLEKHF1 UBTD2 TRIAP1 FST DHRS2 ZNF699 HOXC8 BPNT2 UTP3 TNNC1 SLC6A19 RSAD2 RPP25 NMNAT2 QNG1 SNX22 CHMP1B NOP10 PKP2 OLR1 IL7R PLPP3 TMEM121 F8A1 LHX4 KIAA1614 ZNF672 TNC ATP6V1A JAZF1 FOXC1 SLC61A1 RELN CHSY1 SOCS5 CCDC85A ZNF146 GPAT3 TGFBR2 GPRC5B CXCL3 ZBTB42 SHOC1 SAA1 PHC3 SYT12 MGAT1 PTP4A2 KCNQ4 MARS2 RIOX1 DCDC2 SLC15A3 SLC10A5 SLC25A32 NIPAL1 SOX12 MAL2 BTBD8 NKX6-1 CDA RNF26 SERTAD1 C1QL4 GDF15 ISG15 RETREG3 KISS1 YPEL2 ZNF778 FRAT1 TLNRD1 RAB10 CYP24A1 SLC26A1 PI15 CD82 GSTT2 DNAJC7 TMEM45A CCDC121 ZC3H6 F2RL3 SNX33 PLEKHB1 ZNF678 SNAP29 DSEL SFT2D2 RTL8C STC1 BLCAP CAVIN1 GOLM1 IFI6 MOB3B SF3B5 FNDC10 H2AC11 RBM15B TNFSF15 RWDD2A PLEKHG1 FSTL3 ALPG CHMP2B OAS2 CCDC85B TNFRSF13C VASN SAMD5 CA12 WBP1L PXMP4 H2AC19 PLEKHG4B SIGMAR1 KRT4 LRATD2 GKN2 FOXF2 FURIN ISCA1 ABCG2 PTGER2 RASSF2 ACSM4 MMP1 CA9 STYX SENP8 TBL1X TMEM65 CALB2 TMEM117 FAM110A PCYOX1 IGFBP5 TMCC3 ZNF70 PLS1 LONRF2 ZNF883 VASH1 KRTAP2-4 FAM174B SPARC TUBAL3 TJP3 FOXD4L1 IGFBP6 PLPP6 SOCS6 MED11 IL32 IRAG1 PDE4B VKORC1L1 ZNF24 ZNF597 SPNS2 POP7 TMX4 RAB9A GJA1 NANOS1 OAS1 KDM4D PCDHB11 DAZAP2 CCSAP NPAS3 TMEM223 ZNF497 RAP2B PTBP3 NAALAD2 ZNF71 MMP3 IFI27 CEBPA PIGM ZNF627 SPATA2 ADAMTS15 DNASE1 DBH ADAM19 ZBTB6 FOXA1
Column: can-21-1446_supplementary_tables-1_suppst1.xlsx-Supplementary_Table_S10-Supplementary_Table_S10_The_differentiated_expression_genes_in_MDA-MB-231-P3cells_after_downregulation_of_Uc003xsl_1
Caption: Click here for additional data file

Genes (349): CPT2 CCDC92 BAIAP3 IQSEC1 CZIB CRELD1 GPD2 PRIM2 SLC16A10 SLC25A1 ZCCHC24 DNAJC21 SEC61A2 PFDN4 ASAP1 COMMD7 AMZ2 WDR45B ANP32B CFL1 LTO1 PTPRN2 ST6GALNAC6 SGSH TMEM44 FARP1 CTTN ARHGAP24 CRACR2B RIPOR1 RASAL2 PTH2R PPP3CA SLC5A10 ITPR3 CEP295 PPP1R37 PPARD ESYT2 LETM1 ZBTB47 PTPA CDKN1A VANGL1 SVEP1 NAV2 NUAK2 ACD MIER3 MCF2L2 MDGA1 ATAD2 SUGP2 CCDC192 FBXW5 DPY19L4 SMC5 ST6GAL1 TPCN1 RNF19A KHDRBS3 LIMD2 TRRAP PHF3 ST14 AHCYL1 NPRL3 SPATA2L DYSF CYP39A1 TGFB1 SLC26A11 STX3 IQGAP2 LRRC42 POMT2 ARHGEF3 TMTC4 OTUD7B POLE2 LRRC1 PPP2R5C WEE1 C1orf35 ADAP2 TEAD3 RTN1 CAPRIN1 TRIM3 TP53BP2 SLC26A8 ZFYVE21 RICTOR KCNJ5 ARK2N HDAC3 PHF19 CFAP184 CEMIP2 PARD3B PRR7 PLXNA4 TTC36 CCR3 SIGIRR CALM1 BPHL RABGAP1L DCPS ANKRD33B ACTR3B ACTG1 WDR86 ENKD1 ARMC6 RIPK1 PITPNC1 EXOC6B C11orf65 SEMA4C MIF4GD PDE3B ATXN2 ZNF664 LRCH1 UBE3C KCTD8 CCSAP ENAH CCDC88A MNX1 ANXA4 UBP1 FLII NPC1 SIK2 NEDD1 TMC8 RIMS2 GSE1 TANC1 RABGAP1 B3GALNT2 FDX1 CAP2 TIA1 IGF2BP2 OSBPL6 PAXIP1 CCDC107 SIRT7 ZMYND11 TRAF1 ASPSCR1 RAI14 UBASH3B PRDM12 PALLD FNIP1 ROBO1 APBB1 ZDHHC13 EGFL7 CLOCK DDX31 ZNF212 NCKAP1 MLLT1 IL1B SAFB2 RPL10A PXK CYB561A3 EML4 PCGF5 FASTKD3 LRATD2 PIK3C3 PPP6C CERS2 MYH15 SLC23A2 ZNF844 LHFPL6 ARMH4 HNMT NOM1 PHYKPL TTC17 PDE12 ERCC6L2 ZBTB10 FIRRM TM9SF3 JMJD1C GRID2 TNFSF15 MAP7D1 PLCE1 UBE2E1 SESN3 CD2AP SMCO4 AGAP3 NOL4L PRKAG2 MBOAT1 ACYP2 IFT25 MTCH1 OSBPL5 DLG2 ANXA11 ADCY3 OPTN MNMIP1 CPNE2 MYL9 KIAA1191 WDFY3 RASSF1 ZFAND3 NOTUM PXDN RAB18 SEPHS1 TFPI PHLDB1 TRPM3 TPCN2 SURF6 TNPO1 UBN2 ZFPM1 GBE1 KTN1 SLC39A13 ABL2 SHLD2 CCND1 CHMP2B TMEM263 EIF4G1 EDIL3 SETD6 STK11 FBXL17 DTNB AP2A2 SACK1D TMEM200B CCDC88C DMAC2L DIP2C IBA57 ITGAM BRPF3 TUBB3 PYCR1 ZCCHC7 SNRNP70 HNRNPU GTF3C4 MAP1B H2AX OPA1 KCTD11 OGFR TOMM20L SUPT3H BBOF1 GLG1 SOAT1 ELOVL7 MZT1 ANKS1A PFN4 ZBTB44 CAVIN1 SLC25A29 OGFRL1 AFF1 ZNF777 WIPF1 SAFB RPP25 MAPK14 ADGRB3 CXCL8 PITPNM1 MAD2L2 L2HGDH DICER1 ADAMTS3 TRIM37 GNAS USP24 B3GAT2 CD247 RIF1 CEP128 EN2 CHMP4B KDM2B HPCAL1 CASP6 ENDOD1 MRPS25 JHY LRRC8D PURB SREBF1 MTRR CD248 EFR3A MTMR2 DGKQ MFSD2B MACROD1 CRAT ZFYVE28 GOLGA5 KLF9 AK4 ENTPD5 PANK2 FGFR3 SAMD4A NFIA CADM2 PLEKHF2 C16orf86 IL6 NFATC2 SACK1G PLEKHA3 MRPL11 SLC19A2 CBFB PRKACB NR3C1 RELL2 FAM8A1 TMEM138 CBL HPS6 NRBP1 LRRC34 CCT5
Column: can-21-1446_supplementary_tables-1_suppst1.xlsx-Supplementary_Table_S11-Unnamed_1
Caption: Click here for additional data file

Paper: PMC9359739
